Source: Rummagene, which extracts columns of genes from supplementary tables. Genes are given as human symbols even where the study used another organism, and not in the table's order.

Genes (20): SOD2 ADH4 PSMA6 FBP1 ADH1B MYOC PSMA7 PSMB10 RIDA CD163 ADH1A EFNB2 PSME1 PSMA3 PCK2 PSMB6 IFNAR2 ENO1 DLK1 IL18BP
Column: mmc4.doc-0-ELISA_kits
Caption: Multimedia component 4

Genes (9): CAPNS1 SBSN LGALS1 DSC2 PIGR CD5L IL18BP ZNF511-PRAP1 MRC1
Column: mmc5.docx-0-Proteins
Caption: Multimedia component 5

Paper: PMC9161109
